Source: Rummagene, which extracts columns of genes from supplementary tables. Genes are given as human symbols even where the study used another organism, and not in the table's order.

Genes (8): MMP9, H2AC17, H3C15, GRIA1, H3C14, H2AC13, H3C12, GRM5
Column: bsr-42-bsr20220645.nxml--DE_mRNAs
Caption: essential signaling pathways, the dysregulation of them may cause the progression of breast cancer (**Table 1**)  Top eight key proteins in PPI networkGRIA1MMP9GRM5HIST1H2AIHIST1H2AMHIST1H3JHIST2H3AHIST2H3C

Paper: PMC9338430
